Source: Rummagene, which extracts columns of genes from supplementary tables. Genes are given as human symbols even where the study used another organism, and not in the table's order.

Genes (20): A2ML1 ADAM12 ANGPTL2 BRINP2 CD44 COCH CRISPLD2 GLB1L2 IL16 MASP1 MATN2 NOG PI16 RELN SFRP4 SLIT1 TF TFRC VSTM2L VWA5B1
Column: 41467_2022_35157_MOESM1_ESM.docx-8-Human_Gene_Name
Caption: diagnosis of dementia or MCI*, or use of dementia-specific drugs (see Extended Data Tables **10**)  Supplementary Information

Paper: PMC9741618
